Source: Rummagene, which extracts columns of genes from supplementary tables. Genes are given as human symbols even where the study used another organism, and not in the table's order.

Genes (305): SNURF, POLE, MYO5B, RHOT1, EEF2K, SPIRE2, DGCR6, TBC1D30, B4GAT1, RAB2B, SETX, CYP46A1, TIPE1, SCN3B, SPATS2, PSTK, CRY2, ASXL3, ZSCAN18, KPTN, WDR4, ELAVL1, TRAF3, NPTXR, CALCOCO1, BTBD10, TPSB2, HDX, SLC7A8, LIN7B, EXOSC3, MARK4, ZNF512B, TMED8, RAB12, ZNF280B, FBXL14, SHROOM2, SORD, ZSCAN1, FAM219B, COL6A1, ELFN2, CCDC177, PRDM11, STOML1, TVP23B, BRD3OS, TK1, ZMYND19, GSE1, NANP, PHLDB3, PGBDF, CRABP1, REX1BD, OPCML, PARD6A, AP5S1, DKC1, PLEKHA5, HERC1, MCAT, TLL2, ACP2, TMEM35A, CATSPERG, FAM171A2, NUAK1, LTBP4, ZNF630, CEMIP, ZNF74, PPFIA3, CYP2E1, B4GALNT1, SNN, SIPA1L3, SGSM1, NECAB3, ZNF69, FGF22, CDK16, SV2B, NUP50, ZDHHC24, GDPGP1, UNC13A, MINK1, SHD, HAPSTR1, KLHL26, VPS18, PNMA8C, SMARCA4, USP11, RASD2, ARHGDIA, AMBRA1, LIN7A, TEF, INPP5A, TLNRD1, INSYN2A, RPS6KA3, MANSC1, TMX4, NTN4, U2AF1, SPOP, ARSL, C19orf12, UBL3, PRSS36, SCARB1, ACLY, CHM, CDH8, CWF19L1, CSNK1D, MAGED2, GABARAPL1, NEFH, PIF1, DCC, ADSL, ZNF180, MAP3K14, SLC12A6, SSTR1, SOX1, WNT10B, LASP1, MACROD2, ZNF248, ARNT2, UQCC1, STAC2, DNAJC25, GATC, BCL2L10, DAGLA, CDH2, RASGEF1A, MOV10L1, EIF5, YBX2, TVP23A, M6PR, ATP2B3, TIGD3, RAB40C, SLC5A3, JHY, DMXL2, SYAP1, AHSA1, GPR179, PITPNM3, DDX24, CCDC87, TOMM40, AKAP8, DEF8, PTGES3, NETO2, SIX4, NR2E3, FOXRED2, PKNOX1, FKBP11, API5, SBK1, BSPRY, PPP1R16B, ZNF48, THOP1, NDRG4, SLC2A3, F7, MINAR1, PUS1, OSBPL8, CTXN1, GOLGA8H, FAM216A, ZFY, JOSD1, NELL2, BCL11B, KLHL35, CDC50B, PPEF1, SLC25A15, CLTC, CELF5, GNB3, PMM2, CHRM5, FAHD1, DGCR2, CAMK2G, FRY, RAD51D, MED6, SLC66A2, PEX26, MLLT1, CNTNAP1, ZNF829, ANO5, NAPG, RAB40B, PRKCG, NAGPA, CACNA1I, CCDC184, CDC6, MOAP1, SOHLH1, RNF157, SAMD15, ZFP90, TANGO2, SUMO3, SLC38A6, VMA12, CLUL1, ACE, MAGED1, RTL10, B4GALT5, FBXL19, HINFP, KAZALD1, PGK1, BAHD1, LRRC37B, KPNB1, FZR1, CACNG5, FOXD4, PAFAH1B1, PLPPR2, NKX1-2, VPS11, ARL4D, CCDC157, NEU3, GPR68, DLG4, CRTAM, BBIP1, DYRK1A, DOLK, KIFBP, DDX10, AP3B2, HS6ST2, GRIN2B, TEDC2, NEDD4L, BAIAP3, DOK5, PDK2, ABCA3, NAALAD2, SLC7A6, MCU, CLMP, ZNF382, IRS2, ARK2C, DPP3, DENND1A, MEGF8, KRTAP5-9, HS6ST3, CELF1, LRRC57, SLC25A16, DPY19L2, RPS6KA4, MAP3K10, ZNF821, NDFIP2, C12orf75, GRIK4, VAMP2, EGR2, ZNF174, ZNF239, RNPS1, RAB15, UPK2, CACUL1, RAB27B, BCAS3, RAB26, DOC2B, HES7, HNRNPL, BBC3, ZG16B, WDR74
Column: elife-70779-fig8-data2.xlsx-Raw_enrichment_results-Unnamed_461
Caption: of the adjusted p-value of each term. See also Figure 8—source data 1 and **Figure 8—source data 2**  Enrichment results of the genes in the consensus module (colored ‘turquoise’)

Genes (304): PKNOX1, NRXN2, GDPD5, MEIS3, PRIM1, DDN, HK1, TRMT61A, UBE2I, CRHR1, FAM117A, DCUN1D2, ADGRA1, CEMIP, CYP46A1, KITLG, TLK2, ECD, TOMM40, RPP25, FBXW9, VAT1, PDZD4, ZNF25, PCNT, HAPSTR1, NAPA, PDXK, ZNF689, ARHGEF7, CFAP119, SCG5, YEATS4, TMEM59L, LPIN2, TRIM72, PRMT7, TLNRD1, SLC8A3, B4GALT6, TPBGL, SLC39A6, F7, TTLL12, SLC17A7, RHBDL1, GGN, CDC50B, TPX2, TBC1D24, COPB1, CDH3, NPTXR, CHST15, BORCS5, ZNF239, ST8SIA2, TRIP11, MYO5A, DCAF10, RASGRF1, HIF1AN, MADD, DPAGT1, WNT8B, RPH3AL, CCDC188, FGF13, LOC122526780, GLA, MAP1S, PDXP, XPOT, KCNH6, AGAP2, OXGR1, ITFG1, ARVCF, FANCF, TBCEL, RNF121, FBXO33, CACNG4, ZNF41, ERCC2, MTHFD1, EIF3C, CHORDC1, CCNE1, MEX3B, LASP1NB, TTC9, NUMBL, CDH8, H4C16, KBTBD4, POLR3B, PPTC7, SHOC2, NRBF2, SAMD15, UNC119, FZR1, GNG10, FLYWCH1, PPP1R9B, MAP1LC3A, MPP1, PNMA8A, STS, RAP1GAP2, FOXRED2, CHRM1, CAMTA2, SYT13, SLC25A41, PLCB1, FAM156A, CCNF, ABRAXAS2, BRI3BP, ALG1, MEIOB, KIFBP, LHX2, ZNF317, SIRAL2, BEAN1, TRO, PANK2, C2CD5, RBBP7, VPS26B, MAPK8IP1, CSNK1G1, EIF2S1, SREBF2, MFSD12, EIF3A, AMDHD1, SYT1, UNC79, MPPE1, DCC, FOXJ2, ZNF875, SLC37A4, GRAMD1B, SMARCA2, CLTCL1, CHAF1B, RHOT1, SAMD10, WDR5, PORCN, USP5, VAMP2, KRT23, CRTC1, CASKIN1, LPCAT4, GRP, MRPL10, RANGAP1, PPP4R4, WASHC2C, KATNAL1, PRPSAP1, KCNT1, YBX2, SLX9, VWA8, CHAC1, TUBA8, PGBD4, RNF215, CBX5, APOOL, SHF, RBFA, MTFMT, MEIOC, HSPA8, HAP1, CYP1A1, SYCE1, CNKSR2, NLRC3, DUOX2, GATD3, ALKBH1, RIC8B, KANSL2, ZSCAN18, HSD17B12, PANX2, POLR3E, TCF25, TMOD2, PTRH2, PCSK2, TOP1, ZNF554, MPP3, CELF6, UNC45A, EML1, PCP4, USP11, FSD1, ABCA3, EBF3, HAUS2, SLITRK1, CABP1, SLC25A45, SLC38A1, GALNT9, SSTR3, C19orf73, PTPA, MRTFA, SEZ6L, KLHL22, WIZ, GPRASP2, TXNDC11, WNT10B, PGS1, MBOAT7, NRGN, MSL3, AP3M1, THOC5, PPP1R3E, ST8SIA3, GFOD2, SLC29A2, CLPTM1, TOX4, EIF5, CTSF, C16orf95, RHBDL3, BTRC, PFAS, ZNF653, GNAZ, SPTBN2, KIF12, PHF20, FEN1, IRGQ, ZNF385C, CBX7, MLLT1, LRTM2, PRDM10, GABARAPL1, KCNH3, USP2, MAPRE2, CACNA1B, CCL3, SPC24, LRFN1, TSC1, CCDC32, PTGES3L, GABRB3, PLPPR3, MBTPS2, TBCD, JHY, UNKL, CLEC16A, GRIN2A, HIPK4, DPF1, DIAPH2, AHSA1, CBLN4, ZNF575, PSMD7, BCAS4, NOTUM, KL, TM9SF3, ADAMTS10, SOCS7, STX1B, MSL1, ARHGAP20, SACK1G, ERVK3-1, ATG13, ARNT2, BTBD1, VAPA, ANKLE2, MANSC1, ST8SIA5, POLR2A, ZDHHC24
Column: elife-70779-fig8-data2.xlsx-Raw_enrichment_results-Unnamed_462
Caption: of the adjusted p-value of each term. See also Figure 8—source data 1 and **Figure 8—source data 2**  Enrichment results of the genes in the consensus module (colored ‘turquoise’)

Genes (305): CA4, SLIT1, BORCS5, PDCD7, TVP23A, DDN, ARVCF, ANKEF1, AURKA, GGNBP2, PTPRT, HAP1, ZNF41, INCENP, CPLX3, ZNF33A, FAM90A1, NPAS4, CALCA, LRRTM3, ARL17A, SPINT2, AACS, PCDH19, TLNRD1, ELK3, ATP2B1, ZNF584, VSTM5, METTL22, KPNA2, MED31, TSHZ3, CLMP, ITPKA, SEC14L4, SLX4, TACR2, RMI2, KREMEN2, RND1, AZU1, KLHL35, TIMP2, C17orf75, EGLN2, BCR, SYN1, FAM174B, GATD3, CDR2, NBR1, FAIM2, OAT, ZNF559-ZNF177, TANGO6, SHROOM2, SAMM50, SLC12A6, AIRE, REM2, RANGRF, TMED3, SCAMP5, NHS, AFG3L2, DBNDD1, POLE, SIM2, GAREM1, TBC1D24, TSPYL2, ZNF57, LENG9, TNFRSF13C, RCCD1, TANGO2, ITGA3, ARMCX2, ABTB3, SPTBN4, BOLA2, RIC8B, COL5A1, ENTREP2, PSMD11, NAPG, SCAF1, SENP3, TCERG1L, SHF, DPCD, NEDD4L, SLC25A17, GPRASP3, POLR3F, CDKN1B, ALKBH1, ALDH1A2, EPB41L1, SDR9C7, RIC8A, EML1, PPFIA2, ADNP, ZFP3, BEAN1, AP1M1, ARIH1, H2AJ, CABP7, UBE2O, CELF1, QTGAL, UGCG, SEL1L, CD82, CYB561, CHGA, RGS9, ZNF544, ZFP90, ADAM11, TM6SF1, PIF1, MPP2, PYDC1, ENO2, AHSA1, AP1G2, MTHFD1, COL27A1, SLC8A2, RUNDC1, MAP6, ATP6V0C, ECSIT, HDHD2, CMTM4, RNF152, ACOT9, EFL1, FRMPD4, SYNGR1, CCNF, APLP2, ZC3H7A, ALDH1B1, RAPGEFL1, MEX3B, CFAP119, P2RX5, GRK5, TBC1D25, MBD2, SCN4A, THYN1, BAIAP3, EPB41L3, CKAP5, MAP4K2, TOP6BL, RTN3, CDIN1, NBEA, B9D1, SCAI, RAP2A, ASPHD2, PVALB, MLST8, SVIP, JPH3, GLG1, KCNH4, POLR1G, SIK2, TM9SF4, CCDC87, TMEM121B, KLHL26, NEURL4, FBXL19, UNC119B, ZNF711, HYOU1, MPHOSPH8, MED6, WDR24, CAMSAP1, RAD51, DHRS11, SCYL1, PHKB, ZNF668, ATF7IP2, GTSE1, C2CD4C, RNF24, CBX6, MFSD12, VLDLR, SOX1, SLC25A23, LIAT1, TRMT61A, HSPA8, GAS6, KCNN4, ZBTB25, PDE2A, GRIK4, PI4KA, KLHL34, GCAT, ADRA2A, ADAMTS13, ZC3H7B, MAP3K9, MOCOS, FAM180B, C2CD2L, TMEM185A, MC1R, TMEM143, KNDC1, THAP11, MMP21, ATOH7, RAB3D, MARCHF9, L1CAM, MPND, HK1, ZNF503, LPCAT4, GNS, KCNN1, PIGS, DGKH, RAC3, PKNOX2, TUNAR, TCEA2, PIP5K1C, LEO1, ACLY, PLXDC1, SYNGR3, RAB39B, ADARB1, INSL3, RTBDN, GGT7, BCAT1, XYLT2, DGKZ, SLITRK5, DNAJC9, U2AF1, SC5D, TMEM62, PPFIA3, HIF1AN, ASB6, EPOP, SEMA4G, SLC37A1, NRXN3, AMIGO2, CUX2, BAG5, KCNMB4, SCN3B, PDE1B, MAPK8IP3, SP6, UBE2L5, SEPTIN5, DCUN1D2, DENND6B, TMEM229B, SLC35C1, LRFN5, DEGS2, ELFN2, SPRED3, SPIN3, XRCC1, RHEBL1, CSTF2, OTUB2, WASHC2C, SELENOV, SIPA1L3, CEMIP, STRN4, AFG2B, SUGP2, AGAP4, RTN4R, TUBB8, OR7D2, CACNA1C, PPP1R37
Column: elife-70779-fig8-data2.xlsx-Raw_enrichment_results-Unnamed_463
Caption: of the adjusted p-value of each term. See also Figure 8—source data 1 and **Figure 8—source data 2**  Enrichment results of the genes in the consensus module (colored ‘turquoise’)

Genes (307): GDPD5, PGP, TUBB4A, SCARF2, TNFRSF11A, HLCS, TACR2, SAMD14, CRB3, DUS1L, DCT, SLC25A42, ZNF77, TOR1A, TDRD12, HAPSTR1, SLC2A6, TMEM132B, NBR1, LYPD5, AKAP5, USP31, RDH12, FXR2, ACLY, PPP4R4, GALR3, EFTUD2, FLRT2, ARSG, NKX1-2, LTBP4, DUSP3, DCLK1, CAPN12, TUBGCP2, CYGB, ATP6V0A1, ZNF223, SCML2, MADCAM1, ANKRD54, KBTBD4, SNAP29, HSPH1, FKRP, PGAM5, EDC4, BLOC1S3, RBM23, PEX26, ZFTA, CTIF, WNK3, MAST3, PRRG3, KPTN, RBP5, MED16, ULK3, FBXL16, ZNF385C, CPEB1, RHEBL1, INPP5F, SYT12, HACD3, BAG5, CDK5R1, TMEM106C, UBXN6, TMEM200C, ST8SIA3, FANCM, CHAMP1, VPS53, KLHDC4, FKBP4, PIP4K2B, NSF, STX1B, INSC, VTI1A, MEX3B, KCNG1, JPH4, SEPTIN3, INPP5J, CRY2, FDXACB1, CACNA1I, GSS, TM7SF3, PPP1R1A, SLC25A16, PSMD11, NUDT4, FBXO22, ACAD8, PCNT, WARS1, RSL1D1, LOC102724594, SNX32, DGAT2, PKMYT1, AFG2B, GABARAPL1, PDPK1, CLEC16A, CDH3, ACE, PPP3CB, CCNDBP1, TANGO2, METTL2A, PPP2R5B, PPP2R2D, HAS3, TNK1, TMEM250, NSMCE3, MRM1, PARVB, PDZD7, NRGN, FBXL19, APAF1, ZFP1, CBX8, CREBL2, SBF1, CHRM4, GP6, ASIC1, TRAP1, FKBP11, L3MBTL2, GAS6, TLNRD1, SPPL3, ZNF584, CACNG5, WBP11, CRTC1, PANX1, ZNF441, STT3A, CMTM4, FLOT2, CBX7, C1QTNF4, B9D2, PRMT1, MOAP1, ELAVL3, HSPA5, SEC23B, MAPK6, RMI2, ZNF562, SGSM1, TAC3, GCHFR, CACNA1G, EIF2S3, TSPAN18, VPS39, TEF, GPRIN2, SNAP25, CCDC188, PRSS36, DCUN1D2, CFAP410, MN1, SPTBN2, CYP27B1, OPRL1, FRAT1, AKAP11, CATSPERG, SEMA4G, CLUL1, ZNF843, NDEL1, KCNV2, BRAP, PTPRR, ZNF324B, CSTF2, DYRK1B, DNMT3B, EFL1, ARHGEF17, SRSF6, HINFP, ATOH7, C2CD2L, TMSB4Y, ZNF559-ZNF177, TUBA1B, C17orf100, SIRT3, ANKLE2, FAM234B, LRRC28, DEGS2, TPM1, NUP88, GRIN2D, ZMYND11, CSTPP1, SUSD1, LPCAT4, MAZ, MINAR1, CTXN2, IPO5, ASXL3, TBC1D30, GSKIP, SLC35E4, GATD3, METTL15, PJA1, SLC6A15, SYN1, SMPX, CBLN1, CA7, FAM241B, TTC9, KCNMA1, SEL1L, ZSWIM9, CSTF1, GRAMD1B, DHRS11, PELI3, TJP3, CAMKK1, IGFBPL1, PRDM4, ADAMTS8, DOC2B, PIP5K1C, EPS15L1, PNPO, INTS5, AGAP4, WDR13, CALR, PSPC1, WDR4, FHOD3, CLMP, OLFM1, MEIOB, PDCD7, CERK, KCNN1, SORL1, ZNF592, GRP, GNAL, NKPD1, SLC47A1, LPIN2, RNF152, TRMT2B, KLHL10, PPP1R13B, GNB1L, DPF1, ELK1, BEX1, CEP76, DLGAP4, UNKL, NTHL1, ZBTB25, FGF8, RIT2, ADAM12, CACNB1, NAP1L3, PRC1, ATP6V0C, ZNF132, BBS4, RTN2, RGS6, SLC17A7, RYR1, TEDC2, TMEM268, MEIS2, PRPS2, AKAIN1, DNASE1L1, LSM12, TBCEL, ZNF33B, ADRA1D, SNN, KCTD17
Column: elife-70779-fig8-data2.xlsx-Raw_enrichment_results-Unnamed_464
Caption: of the adjusted p-value of each term. See also Figure 8—source data 1 and **Figure 8—source data 2**  Enrichment results of the genes in the consensus module (colored ‘turquoise’)

Genes (303): JMJD6, ZNF106, CDH7, SPTB, MAP3K9, NFE2L1, LASP1, MAPK8IP1, LIAT1, SEC16A, PPP1R13B, GRK2, TMEM132C, ALPK3, SEH1L, CBARP, WIF1, RETREG3, ASIC2, WNT11, ZFYVE1, RCVRN, ARHGAP35, CD163L1, SOHLH2, CHRNA7, LRRC55, PISD, CACNG4, SPRED1, CPEB1, GPR179, PKD1, NACC1, CDYL2, NPM3, GPRIN2, LOC102724594, CHAMP1, NAA20, SEMA6B, FLYWCH1, LMTK3, ARK2N, ANKLE2, DYRK1A, RAB22A, HYLS1, TP53I11, EIF2S3B, METTL1, KCNH6, AKAP10, SLC1A1, SYT12, GRAMD1B, TDRD9, PI4KA, NIP7, TMSB15A, TOP6BL, CHTF8, ZNF562, TRIM72, DZIP1, ATP1A3, RTL10, PSMD13, NEDD4L, BORCS8, WDR25, TRMT2B, NECAB3, MRM1, RRAD, NAPA, RANGAP1, UBE2G1, DDX21, TNFSF9, RHNO1, NAB2, PDK3, GSPT1, PPP1R9B, GRK3, PKNOX1, RBM11, GPR19, ZNF324B, FGF9, AP3B2, DLG4, TMEM200C, MPHOSPH8, DIP2C, TACC2, SH3KBP1, PITPNB, STAC2, ZNF668, CLCN7, SPATA7, OSBP2, IL17RA, PRPH, ABCG4, MC4R, RHOV, SHANK3, ZSCAN29, FASN, ATP9A, SMARCD1, CAPN12, PPP1R12C, ACLY, PRKCB, RTL6, SLC30A4, PIK3R2, CILP, SNN, USP20, DHRS13, SLC35E1, CDT1, AMBRA1, HCN2, TUBA1B, FRAT2, DESI1, TUBA8, SV2B, GEMIN4, ISM1, MDGA2, TXNDC11, VRK1, SPINT2, PRMT5, BCL2L10, SPINDOC, ALOXE3, ATP6AP1, HNRNPL, GLB1L3, FAM241B, COL13A1, NALF2, TLK2, MAPKAP1, CHMP1B, SSTR3, RPH3A, TECTA, CPT1C, GALC, AIRE, GNG13, HINFP, SYNGR1, SCARF2, PIN1, FAM133A, CDCA5, SYNGR3, GRIN2A, AKAP5, TBC1D24, MAP6, MYH10, MATK, ADCY9, SFXN3, PLEKHA5, ZNF267, ZCCHC18, MPP2, G6PC3, ARF3, STOML1, CNTNAP3, CA7, FAM219B, MMP24, ACOT9, BMS1, TLE6, LBHD1, ZNF780B, EFL1, DDX28, SETBP1, KCND1, ADSL, CA10, GAS6, ACTN1, KCNH4, PDZD7, DUT, GRIN2D, TTC5, GRIN2B, ARL4D, ASTN2, CALY, ZNF74, RAB37, CAMK2G, STK24, OPCML, TRHDE, B3GLCT, TUBB4A, BCO2, SUGP2, PEAK1, WNT3, ECSIT, ZNF324, KCNA4, ADAMTSL2, WARS1, MARK4, BMAL2, GGN, C11orf68, UBASH3B, FAM168A, ACBD4, CDS2, C12orf43, ABRAXAS2, CDK5R1, ADARB1, SCN3B, C11orf58, SLC25A16, L3MBTL1, NOL4, MAP2K1, CLDN6, SLX9, MEX3B, CBX4, MRPL42, ZNF69, HERC1, COASY, CDKN1B, TBC1D22A, ZG16B, ENOX1, C1QTNF4, POLR3A, TMEM191C, CALM1, DPP3, NLGN2, INIP, TRAPPC2, LRP3, MAGED2, DLGAP1, ADCYAP1, PRRT2, CARMIL3, WSCD2, LYSMD4, DBNDD1, INSYN2A, ZNF180, ZNF222, RNPS1, TCF20, MYO5B, GPR83, ARHGAP28, SCAF1, ZNF630, GABRQ, SYT15, KITLG, OPA3, PKNOX2, TOX3, DPYSL4, NDRG3, DCLRE1A, RPAIN, ARMCX5, ANKS1B, SOHLH1, TLNRD1, UBR7, TUNAR, ACP2, ESYT1, COL2A1, RMI2, SLC16A8
Column: elife-70779-fig8-data2.xlsx-Raw_enrichment_results-Unnamed_465
Caption: of the adjusted p-value of each term. See also Figure 8—source data 1 and **Figure 8—source data 2**  Enrichment results of the genes in the consensus module (colored ‘turquoise’)

Genes (306): ATG13, ATP6V0A1, ARSG, KIAA0753, SIPA1L1, TLE5, PIN1, PLPP6, TFE3, LANCL3, ERCC2, LARP4B, ATP23, GDI1, PBX3, ZNF563, TMEM179, SCARF2, ANKRD13D, CYB561, NTHL1, NUP50, GAS7, RNF152, KAZALD1, CNKSR2, CACNA1H, ZDHHC24, EPB41L3, PVR, CDH13, MADD, TRIM72, PTPRM, RAB3A, RTN4RL2, PDXK, TTC7B, DNAJC24, RIOX1, CDKN1B, STARD5, PLEKHA1, H4C16, NPAS1, GH1, CAMKK2, EFNA2, AP3B2, FRY, SLC9A5, SPATA7, SULT2B1, CSRNP2, RBBP7, PIWIL4, PRR14L, MAPK8IP3, TUBGCP4, GPI, GRP, ARK2N, ATF7IP2, WDR25, BCL11B, PTPN20, MAGEH1, PORCN, MBD1, TIPE1, SCG5, ZC3H7B, CRTAM, ASIC2, LMTK3, PRDM15, CBFA2T3, SLC5A2, YPEL1, UBE2Z, HES7, LRRC57, NONO, ARMCX2, ASB8, HOMER2, TAFA5, AP3M1, SYT15, ARMCX5, FGF22, ZSWIM9, PLXDC1, ST8SIA2, SPNS2, NRGN, KREMEN1, CHAMP1, CYP1A1, RNMT, DGKZ, GRK2, CORO7, GPR107, STT3A, MRPL42, SFXN3, RRAD, VPS26B, ATXN7L3B, KIFBP, ZNF213, PACSIN2, KPNB1, MARK2, UNC79, ZFP37, ABCG4, HDAC5, WNT10B, PCBP3, MPPE1, GNB5, TP53TG3D, TTC5, PARP2, IDH3A, HNRNPL, ZNF441, RPP25, CATSPERG, BEGAIN, NCR3LG1, HS6ST3, DDX21, TRUB1, YEATS4, FTSJ1, SPTB, TM2D3, CACNA1A, TMEM184B, RASGRP1, ARVCF, FMNL1, DUSP14, GNAO1, NRIP1, BSCL2, TUBA8, SEZ6, FAM234B, DGAT2, TXNDC11, ATCAY, TSLIG3B, CDON, MAP1LC3A, ABCA3, MAP3K10, QPCTL, PRSS8, FBXL20, ARK2C, EIF4ENIF1, CSNK1G1, FAM163B, TMEM191B, COASY, SYT12, CORO1C, PHF20, KREMEN2, MEI1, TDRD9, RAB9B, ATP6V0C, GLT1D1, GALR3, SKA3, DSN1, POLR2A, PRDM11, CYP24A1, NEURL4, USP22, PKP3, UTP4, C14orf132, RNF41, GRIK5, SLC7A6, RCVRN, NTN4, TTC12, EFL1, RRP12, ZNF830, EPOP, VPS18, SNAP29, ST8SIA1, ASMTL, MRTFB, KCNIP2, GLOD4, TMX3, MLX, RAB26, TBC1D16, GPX2, MED26, SYT5, RET, KCNJ4, GLB1L2, GALNT16, SNN, TSGA10IP, DTX1, KCNT1, UBL4A, LPIN2, MPHOSPH8, GVQW3, LSM12, RINL, RAB6A, NOB1, MMP21, ZWILCH, SLC2A14, RNF26, ZFR2, SEZ6L, RAB12, ZNF574, KLHL42, RAB40B, AIFM2, CDIPT, NCAN, SSBP4, TRIM32, CFAP410, CACNG3, STK32C, SPRED3, COPS2, SGCG, AP2A1, KLHL22, TSPAN9, MOCOS, PWWP3B, DOK6, ARMC6, CRNKL1, PRMT1, MFSD11, ACTR6, TAB3, TOX2, TTC8, PTPRE, FADS6, CPNE6, BORCS5, NALCN, CAMSAP3, DUT, DNAAF2, COL13A1, VPS51, DOC2B, DIPK1B, CCNA1, MPP3, VPS53, VAPB, TASP1, TOM1L1, SPATS2, NRSN2, CPEB1, NXPH4, PRPH, ZNF223, TUBG1, SFTPA2, CHGB, CACNG1, XYLT2, PCDH19, ADARB1, SERP2, MCHR1, MGAT3, SPRN, ZBTB45, SHFL, HACD3, SC5D, ZC3H7A, CDH24, MESP1
Column: elife-70779-fig8-data2.xlsx-Raw_enrichment_results-Unnamed_466
Caption: of the adjusted p-value of each term. See also Figure 8—source data 1 and **Figure 8—source data 2**  Enrichment results of the genes in the consensus module (colored ‘turquoise’)

Genes (302): DCAF11, TRPC5, DGCR6, COG1, PRR36, TNFRSF13C, BSPRY, WDR37, TANGO2, BTBD1, PWWP2B, SYT15B, ZSWIM4, AMFR, SESN3, KCNC3, USP51, PKNOX2, ANXA11, FAHD1, RCOR2, ASPHD2, SGSH, CYP2E1, ATCAY, CASKIN1, JHY, PARP2, LRRC56, TTC8, RUSF1, ZNG1F, VPS35, GPR68, PCBP3, LCN15, HYLS1, ANGPTL6, YPEL4, ACE, KLHDC2, USP2, SLC2A3, RASGEF1A, SLC39A9, GAS7, C2CD5, BEX1, SPATS2, PPFIA3, SEZ6L2, GSS, ZNF519, ZNF878, HROB, CREBL2, PNPLA3, ATRNL1, CSTF2, EML1, TEF, CCDC184, FBXO27, ARK2C, TK1, HAPLN4, RSPH14, PPP6R1, CDIP1, MYO5A, SYTL5, SVOP, RNF152, CD274, CPAP, NCS1, BEGAIN, AFG3L2, CACNA1G, SLC16A7, NNAT, GNG3, FBXO22, CPEB1, AAGAB, DDX54, SORL1, MRM3, DEDD2, EXOSC6, DLK1, GIT2, BBC3, GEMIN4, TBCD, GGN, PTPRS, ARMH3, PSPC1, GRIN2B, ZNF235, TTC9B, CHP1, TRMT2B, BECN1, HK1, SULT2B1, DNAJA4, P2RX6, SCO1, KAZALD1, MEX3B, NECAB2, RCN1, ZNHIT2, UBL4A, RAD51D, SNAP29, ARMCX5, STAC2, FAM24B, KL, GIT1, DMWD, ANKRD54, MIEF1, DEPDC5, B3GAT1, MACROD2, FAM234B, PDCD2L, RASGRP1, RNF34, ATF5, TUBG2, ZNF503, POU6F1, SLC37A1, NTN4, CES3, ALOX15, TRMT6, LRRC36, KIFBP, BRINP1, COL6A1, TMEM200C, ZNF263, TOMM40, AKAIN1, SP6, GSKIP, CCNF, LMAN1L, DOK6, DDN, PKD1, H2AJ, REPS2, ANKRD13D, ARHGDIG, PTPN20, COASY, FMN1, GATD3, HDAC5, EBP, GNAS, LRRC20, MLX, TTC7B, MPP2, TEKT5, TMEM191B, NETO1, AMDHD1, CCDC87, PI4KA, CPNE7, RAB15, AIFM2, NRSN2, AP3B2, KCNJ4, LOC122526780, FXR2, SLC25A17, SLC25A42, DBH, PDXDC1, RPH3AL, PTHLH, JOSD1, TP53BP1, MAP2K1, KCNJ12, NHS, PHOSPHO1, ZC3H7A, GDAP1L1, DRD2, SYT13, PKMYT1, LARGE1, HOMER2, SRPRA, ALG12, TNK1, CAPN12, KCNJ11, PPME1, OCEL1, ZCCHC3, NMRK2, ANKRD52, FHOD3, AARS1, ACOT4, PORCN, MISP, GRK2, CKAP5, BTRC, GLB1L3, PYGB, GNA11, NEUROD2, G6PD, POLR1G, PDPK1, WNT11, SLC25A15, COX11, CAMSAP1, GNPTAB, GALK2, DOK5, PRMT8, ST8SIA5, ZKSCAN2, CEP170B, FSIP1, PIP4P1, CELF1, PPP1CA, RINL, PIF1, TMEM143, RAB12, UBE2I, SCN4A, FAM174B, CAPN5, PSMD12, ZCCHC18, NAPG, RAP2A, LIG3, ADAM12, KCTD2, ERICH6B, FGF14, CDH7, KCNH3, ZNF774, DHPS, RALGPS1, CCDC120, PDE4C, TBC1D3L, PFAS, MBTPS2, DLGAP4, KCNC2, PRSS36, SKA1, R3HDM2, KLHL22, EBF3, HAUS2, SLX9, APC2, REX1BD, RASL10A, RGS6, USP25, ASB2, PIP4K2B, KCNMB4, TRIB3, CST6, PRMT7, TMEM132D, EXOSC1, CRHR1, SLC7A8, TDP1, SHISA9, ATG13, PRPS2, ASPG, XK
Column: elife-70779-fig8-data2.xlsx-Raw_enrichment_results-Unnamed_467
Caption: of the adjusted p-value of each term. See also Figure 8—source data 1 and **Figure 8—source data 2**  Enrichment results of the genes in the consensus module (colored ‘turquoise’)

Genes (307): UBQLN2, HS3ST4, SLC6A4, SPTBN2, VSTM2L, VCPKMT, TIGD7, SYNGR4, MGAT3, HNRNPL, BORCS8, RTF1, TMEM35A, FOXRED1, CCDC88C, H4C16, MAGIX, LASP1, SPATA2L, PTGES3L, FBXW2, RTTN, GARNL3, BCL11B, ORC6, SHBG, SRXN1, KREMEN2, RIMS4, GLRA2, TMEM62, GSK3A, PHF20, CCDC183, MTCL1, FTCD, NXPH3, TNFRSF11A, B3GAT1, GPR176, GRIN2B, P4HA3, CDHR1, PTGR3, SMPD3, ABHD8, MLX, SYT4, CELF5, AIRE, PRKACA, LMNTD2, GH1, ANKRD13D, ATP2A2, TMEM266, FSIP1, RASL10B, RBFOX2, WBP11, SCO1, NLE1, EPB41L3, RHEBL1, TP53TG3D, RAI2, TMEM250, SHANK3, INHBC, VWA8, ZNF563, TIMP2, TVP23A, GEMIN7, CHODL, MMS19, CPLX3, CNTN5, FBXW9, NHS, IKBKG, PNMA1, PIP4P1, PI4KA, TMTC1, CAPN1, BLCAP, ELK3, OGFOD1, BCL7A, FBXL20, SLC35C1, ZCCHC12, LRRN4, KRABD5, DEGS2, ADARB1, GPHN, SAMM50, SSBP4, HSPA8, BCAT1, ST8SIA5, CCDC188, HSD11B1L, ATXN7L3, TCERG1L, FGF9, RANGRF, BAIAP3, GNAL, SPRED3, PCSK2, FOSB, MED31, RTL1, NOP9, CCR10, JOSD1, ZWILCH, TMEM191C, IQSEC3, WDR5, DYM, TEDC2, IL11, VAPB, PGAP6, TCEAL1, CDC6, EFNB2, MLST8, TM9SF4, RAB37, RIMBP2, TMEM59L, TDP1, DGCR2, HPS6, NMRK2, YWHAH, DPCD, AP1G2, GIT2, PPP1CA, PAK1, AARS1, GFRA1, WDR13, CLDN6, CEP170B, MAPK8, KISS1R, SLC26A11, SYT15B, TMUB2, PLK5, LRRC28, EFL1, SPOCK2, PTPRR, TSC22D3, KANSL2, SYCE1, CSTPP1, THY1, MBTPS1, MGRN1, SLC16A8, AHNAK2, NLGN2, HMCN2, CHRM5, RAB26, TIMM22, UNC45A, LHB, PDCD7, LRRC20, P2RX6, OTUB2, HK1, HLF, ADPRM, C10orf88, NRSN2, ARPP19, RITA1, RPS6KA5, FAM241B, LRFN1, NAV3, AP1B1, TM6SF1, TAFA2, CS, UBE2Z, ASPDH, TM6SF2, C15orf61, INPP5A, PLEKHD1, ABR, ICAM5, AMDHD1, OTUB1, CCNP, PCNT, KCTD13, MEI1, GPRASP1, AP3B2, STT3A, ESCO1, PRPF40B, MAP1A, NBEA, ARMCX3, BCR, INSYN2A, MINK1, KCNMA1, CA10, EDN3, ZNF219, KCNH3, MEIOB, GVQW3, LIAT1, CEP76, CACNA1I, LURAP1L, KCNC3, TCP11L1, NOS2, ZNF526, CALM1, PARP11, DTWD1, SLC4A8, TTC9C, MOV10L1, DLK1, MN1, SLC9A5, ZNF618, ZNF239, IPO5, TBC1D10C, BTBD1, BTRC, SEPTIN3, HOMER2, QTGAL, MRTFB, DCAF4, TUBG2, FOXJ2, DOK6, SLC17A7, MEIS3, CRABP1, ZDHHC5, EPOP, DYNLT3, MBD2, PFKP, RSL1D1, TRIB3, SLC27A2, ZW10, ZGLP1, CLP1, SHISA9, ARMC7, HSD11B2, SIAH3, RTN2, NT5DC3, ASB16, KLHL33, GAL3ST3, ARSG, TGFBR3L, EEF2, CDKN1B, KBTBD4, ACOT9, DDX25, MAPT, EBP, ST13, ZNF233, ZNF181, CASK, FBXO27, VAC14, MYPOP, PYDC1, CACNG5, UBASH3B, ATP8A2, G6PD, ABCC8, WDR4, ABCC1, SNAP29
Column: elife-70779-fig8-data2.xlsx-Raw_enrichment_results-Unnamed_468
Caption: of the adjusted p-value of each term. See also Figure 8—source data 1 and **Figure 8—source data 2**  Enrichment results of the genes in the consensus module (colored ‘turquoise’)

Genes (304): TIGD3, DNAJB7, DDX24, RALBP1, CDK8, PDE4A, ELK3, EFNB3, RUNDC3A, SNN, NKPD1, TBC1D10C, ATP2A2, HSP90B1, DDA1, JAG2, C17orf100, SACS, TIRAP, KRT23, H2AJ, DNAL4, ACP2, SPOCK2, ERCC6, POLR3A, B3GNT4, RTN4R, UBE2L3, ZFYVE1, MMP24OS, SLC8A2, TOMM34, TIMM8A, NECAP1, OR13A1, HSPA8, DDX25, C11orf71, EIF2AK4, PGBD4, PAK3, ZSCAN2, GPRASP2, SF3B2, ZNG1E, CARMIL2, PPRC1, PRPF40B, EBF3, TMEM200C, JPH4, NUDT10, PLXDC1, CYP46A1, KCNC1, SHISAL1, PGRMC1, TBC1D24, FLRT1, CKMT1B, ANAPC7, SPOP, PLK5, HDHD2, ZNF174, PSMC1, FAM110A, PTGES3L, COL13A1, STK24, ZNF628, ZDHHC21, OTOGL, CLTCL1, RNMT, LRFN1, TSPAN7, PARN, MPPE1, AQP11, RETREG3, MICU1, FAM234B, PIGQ, RPP25, MRM1, CHRNA5, KLHL26, REXO1, GLS2, SNAPC2, HSP90AA1, INHBE, HLF, APP, STXBP1, FXYD7, NOVA2, PLCXD1, PDK3, TOP6BL, GRIK4, ANKRD2, KRAS, GALR1, PATE2, BAIAP2L2, RTL1, ADSL, EDN3, TMEM121B, TTC7B, CASKIN1, IGLON5, RYR1, CHRDL2, SSTR2, SLC27A2, DOC2A, COL5A1, ERC1, DPCD, LYSMD4, RASSF7, EPB41L1, ASS1, PANX2, ZNF843, CDKL5, LRRC55, JPT1, EPB41L3, DAB2IP, MMP17, CACNG4, ATXN7L3, ZCCHC18, BFSP1, SYNGR3, ITGA3, RIC8A, ZNF519, NCAM2, TNPO2, OPA3, PLD3, ALDH1A2, CACNB3, FTCD, SNAP29, ZNF219, TUBA1B, RUNDC1, PEAK1, AP2B1, GLYR1, PITPNM1, FANCA, MAPK8, DOK6, HDIP1, CDH3, KIF12, LRIT2, RBBP7, LASP1, BMP2, RABL6, EIF2S1, VPS53, MAP2K4, C19orf73, SLC2A11, PKMYT1, CCNDBP1, KNSTRN, LRRC37B, ARL2BP, LYSMD2, ELL, SLC35D4, PKNOX1, PPP1CA, ZNF93, NALF1, CPEB1, ARK2C, ZGLP1, CIC, TMSB15A, CAPN5, PITRM1, CDON, RAB27B, CLMP, CDKL1, LTK, ACVR1B, TIMM50, KDM8, SUCLA2, RAI2, NNAT, DGKH, BTBD1, CREB3L3, BTBD18, GRIN2D, NYNRIN, ZNF285, BICDL2, LRRC36, FAABTP, VAC14, CBX8, HOMER2, NPTX1, NLK, TRIB3, LGMN, CSTF3, PGP, BECN1, GARIN5A, ZNF410, DCLK1, ADGRL1, TCF20, CCND2, MADD, GPR68, NEFH, IQSEC3, MFSD12, CILP, POLR2A, TBC1D25, ZBTB7A, CRY2, FAM241B, BEGAIN, CBLN2, PPP2R2D, SEC16A, PPM1H, LSM14B, ZNF267, LRRC37A, FADS6, CFAP410, PCNT, RFPL2, CLCN7, TM6SF1, CD226, FAIM2, SREBF2, MYPOP, TMEM223, RCCD1, RERG, DHPS, SPMIP5, SLC7A4, SCN4A, ZDHHC5, SCAF1, PITPNB, MYO5B, GSPT1, MLLT1, PCSK1N, SUPT16H, NDEL1, MIEF1, ADGRA1, ZFP3, MAP2K5, H4C16, FGF8, NCAN, PLBD2, FAAH2, SLC8A3, PGAP3, PIP4P1, VPS35, AMN1, KRABD4, CRK, CDK17, ADPRM, TTI1, TRPC6, WFDC1, CACNG2, IKBKG, PSMD7, DKC1, SRXN1, RNF6, NOG, PSTK
Column: elife-70779-fig8-data2.xlsx-Raw_enrichment_results-Unnamed_469
Caption: of the adjusted p-value of each term. See also Figure 8—source data 1 and **Figure 8—source data 2**  Enrichment results of the genes in the consensus module (colored ‘turquoise’)

Genes (309): PRPH, SS18L1, ZSWIM9, GGNBP2, MAPK3, SLC35A2, SKOR1, FAHD1, ZNF317, NOVA2, ACOT8, TMEM229B, MAP2K4, CLMP, ST8SIA5, MEAK7, TMEM184B, MEIOC, RAD23A, TMEM191C, AP3B2, CKMT1A, RMC1, HSP90AA1, CDKN2D, TXNDC11, CACNB1, TBC1D10C, ZSCAN2, ZXDB, GSG1L, SPIRE2, ATP6V0C, MPP2, LHX6, PACSIN2, TANGO2, DPYSL4, RTN4RL2, NOLC1, ABCA3, AKAP11, COL13A1, MBD1, CCSER2, OR1F1, CCDC32, TAMALIN, PEX26, ADAM20, ANKEF1, GTPBP3, SOHLH2, ZNF839, SEPTIN5, RPUSD4, RAB40C, AKAP8, NF2, OR2C1, FBXO3, ZNF592, DPY19L2, RCVRN, ANKRD24, OGDHL, KRT17, PTPRO, BTBD1, SLC5A2, WASHC2C, ARHGAP28, ZNF213, DLK1, FKBP11, CELF1, ADARB1, MAGED1, KCTD14, LANCL3, METTL22, BTBD18, CSNK2A1, DMXL2, KCNIP2, MOAP1, H2AJ, ZNF658, HSD11B2, REPS2, MCU, RSPO4, CPAP, NETO2, COL27A1, DENR, AFG3L2, MMD, SLC32A1, EPB41L1, ARMCX5, ASPDH, DEAF1, CDK8, DGKE, YBX2, SIRT3, TM7SF3, MLST8, SLC25A45, RIOX1, TM6SF1, SHISA9, PRC1, TBCEL, PTGES3, SUPT16H, FAM117A, DISP2, PDK2, FAIM2, DYRK1B, ESCO1, LRRC37A2, ORC6, CBX6, CALB2, DNAJA4, TP53TG3D, DIPK1B, FGF8, RPA1, ASMTL, HAPLN4, KIRREL3, GPN3, PRMT1, VSTM2L, SH2D3C, PPP4R4, HSPA12A, TM9SF2, RUNDC1, STIP1, LSM14B, ERC1, PDXDC1, CAPN12, ZNF229, ADAMTS5, DYM, CDK17, COG1, ARMCX3, RTL6, PVALEF, WDR74, PDHA1, PRDM12, TMOD2, CHST15, PACS1, SENP3, MAPK8IP1, FAM90A1, GAL, TMEM97, LRRC37A3, SFTPA2, ZNF682, YPEL1, GGA3, PIP4K2C, HYLS1, TUBGCP4, RAB2B, BRCC3, LIN7A, TUBG1, HAS1, KCNG2, PSPN, ALOX12B, DMKN, PAFAH1B3, FAM161B, MICU1, TIGAR, CX3CL1, PCNT, LIG4, SOCS7, SLC12A6, CALM1, FREM1, BUB1B, TNFRSF13C, PITPNM1, PAK1, MORN4, NETO1, AJM1, KNDC1, BLOC1S3, DLGAP4, DHRS2, STXBP6, ADORA2A, WNT5B, ZPR1, TCERG1L, MSL1, IL17RA, TNPO2, TIMM50, PARD6A, PIP5K1C, HIPK4, AKR1E2, FNDC3A, ELAC2, SELENOV, MADD, WASF3, BIRC2, DENND6B, PWWP3B, GLT8D2, NTHL1, PTGES3L, DNM1L, APAF1, KCTD2, NOMO1, HTR2C, P2RX6, ERCC6, NPIPA7, SLC17A7, MYPOP, IGFL4, TMEM59L, POLR3F, GRAMD1B, FSD1, CERS3, ZWILCH, FAM171A2, GSG1, GLG1, CYTH2, SLC25A17, APP, SPRING1, FDX2, GEMIN4, ATL1, GPRASP3, TRHDE, ULK1, EML1, ANAPC7, OLFM1, RPAP1, WBP11, RPS6KA5, SERGEF, U2AF1, NKRF, ZNF219, NEDD4L, CBLN2, REXO1, XRRA1, LARGE1, PVALB, CDON, WDR13, VAPA, SCRT2, RORA, SLX4, ELK1, ZFP91, SCAMP5, CCDC106, SLC43A2, NUP88, GRK2, ATP6AP2, TANGO6, CRTC1, BTBD6, CBX4, ARG2, ARSG, ADSL, KREMEN1, TECTA, KLF16, ZNF74, CTXN1, SCML2, CCDC88C, CHRNA3, TMEM200C, LRRC20, RHOT1, RACGAP1
Column: elife-70779-fig8-data2.xlsx-Raw_enrichment_results-Unnamed_470
Caption: of the adjusted p-value of each term. See also Figure 8—source data 1 and **Figure 8—source data 2**  Enrichment results of the genes in the consensus module (colored ‘turquoise’)

Genes (303): SARM1, NOVA2, ARG2, PPFIA2, ZNF74, ECD, PUS1, TESMIN, PPP5C, PCCA, LYSMD2, RPA1, NEURL4, TP53TG3D, ASIC1, WDR44, ADAMTS10, RBM18, ADAMTS5, ADAM11, TRAF3, TMLHE, TPM1, DCC, MED21, LRRC4B, GPRASP3, SCYL1, MED6, ZNF559-ZNF177, SLC35D4, PARG, AKR1C1, CPNE6, MAPK6, NEFH, EXOSC2, SEPTIN3, TOX4, CCNF, KCNC2, C20orf202, RHBDL1, TTC39B, ZNF821, SH3KBP1, YPEL1, PRR19, ST6GALNAC6, HAS3, ST13, WDR76, EPS8L2, WBP11, CDON, STAC2, CCT8, NPIPA9, TBC1D16, KPNA3, MAPK8IP2, HRH3, NUP50, AGAP4, MEIOC, BMERB1, STK32C, UPB1, ZFP91, PI4K2A, FAM216A, TASP1, CBX7, TTC39C, GRIN2B, ZNF626, PCBP3, TUBGCP2, SNCG, CTIF, SEPTIN6, PPP2R2D, TTLL1, NIN, ELOVL3, TBC1D25, FBXW5, CELF1, TUNAR, SCN3B, CORO2B, UNC13A, SACK1D, LPCAT4, HAP1, CACNG5, USP10, TM6SF2, TPBGL, GPR68, SSTR2, KBTBD4, WNT10B, NOG, ANKRD13D, SPTBN4, ARVCF, SLC66A2, RTL1, ZNF48, ARHGAP44, MINAR1, AAGAB, TMEM25, NPM3, SCARF2, MEIOB, M6PR, CCNA1, PTPRM, ZNF180, CSNK1G2, ZNF839, AKAP1, RPAIN, PDE4A, RUNDC1, MAST1, LMTK3, RMC1, DSN1, PDZD8, ALPK3, MAGED4B, SHD, ZSCAN2, EDC4, TIGD7, UBE2L3, DYRK1B, ASB7, RACGAP1, ARHGEF9, EXOC3L2, HOMER2, COQ6, SPATS2, ZNF610, LRRC57, ATP8A2, GPR12, FERRY3, HNRNPL, RADX, IRS2, CCDC86, TRIP11, SC5D, RTN3, GRAMD1B, ABCB9, GRP, VAT1, BTBD2, RAB12, FSCN2, NAPG, RPUSD2, ARMC7, PLEKHA5, OGDHL, TIRAP, CHRNA5, NSF, PDPK1, FBXL14, ZNRF1, ATP6V0D1, SLC35A2, KIRREL3, MATK, ATP6V1G1, RAPGEFL1, LCN15, ANKS1B, CCDC157, OAT, SOHLH1, ZC3H7A, EPN1, PSMD13, DGKZ, ORC6, CASK, DHRS11, TCF25, ZSWIM3, PRMT1, ITFG1, OR1F1, RDH11, SHBG, EPOP, PIM2, TXNRD1, KICS2, TMEM186, MCU, SLC32A1, KAT7, TP53BP1, SLC25A23, NACC1, MAPK1, UBXN6, GALR1, SUPT16H, NHS, AIFM2, SAMD14, PGP, PRIM1, LIPG, RAB37, ARSL, PDXDC1, KLHL26, PDXK, POLR2C, WASF3, DEGS2, HPS6, UNC79, ALKBH6, SV2B, ZNG1C, TOM1, TM6SF1, RHBDL3, CAPRIN1, ANXA11, XK, PTGR3, GLOD4, ZNF174, YPEL4, BECN1, NR4A1, USP35, KCNJ4, APAF1, PARN, ENOX1, AQP11, L3MBTL2, CPT1C, TUBA8, RAB2B, KNSTRN, RERG, PITPNM1, RNFT2, HOMER3, DPH1, TRAP1, KCNK4, IDH3A, TTC7B, NOVA1, RSPO4, ACOT4, GAS7, PKD1, KLC2, SPC24, COX10, SPOCK2, ARHGEF25, PEX26, SRXN1, PSMC4, ALOXE3, G6PC3, TP53AIP1, SBK1, N4BP1, IL17RA, CDKL5, PDGFD, EVPL, CRIP2, DLGAP4, GPN3, YARS2, SELENOV, KCTD17, WIZ, SLC24A3, ZNF592, CEP76, SPTY2D1, ACY3, RAB9B
Column: elife-70779-fig8-data2.xlsx-Raw_enrichment_results-Unnamed_471
Caption: of the adjusted p-value of each term. See also Figure 8—source data 1 and **Figure 8—source data 2**  Enrichment results of the genes in the consensus module (colored ‘turquoise’)

Paper: PMC9005191 (part 50 of 167)
